Paper: PMC8733309
Source: Rummagene, which extracts columns of genes from supplementary tables. Genes are given as human symbols even where the study used another organism, and not in the table's order.

Column: fmed-08-757432.nxml--Unnamed_0
Caption: 0.05, RBMX (p < 0.05), YTHDC1 (p < 0.05), and YTHDF1 (p < 0.01) (**Table 1**)  Prognostic analysis of m6A-related genes for survival statusRBM15RBM15BYTHDC1YTHDC2YTHDF1YTHDF3IGFBP2IGFBP3RBMXALKBH5
Genes (10): RBM15B, IGFBP2, YTHDF1, YTHDC1, RBM15, IGFBP3, YTHDC2, ALKBH5, RBMX, YTHDF3
